Gene lists read by software from the paper's tables and supplementary files (Rummagene). Names were converted to human gene symbols, whatever the organism studied; row order is not kept.

Genes (23): PRDX3, BCL2, NDUFS6, VPS9D1, CYB5A, NCSTN, ATP5F1A, NDUFAB1, NDUFS2, TRAK1, UQCR10, NDUFB5, FURIN, SDHB, NDUFA9, NDUFA6, ATP5PD, ACO2, UCP2, CASP3, COX7C, NDUFV2, NDUFA10
Column: 12865_2017_Article_229.nxml--Symbol
Caption: identified 18 genes to be up-regulated when comparing Nm + IL-10 vs Nm (Table **7**)  Genes associated with mitochondrial function identified to be regulated by IL-10 in monocytes stimulated by N. meningitidisACO2ATP5A1ATP5HBCL2CASP3COX7CCYB5AFURINNCSTNNDUFA6NDUFA9NDUFA10NDUFAB1NDUFB5NDUFS2NDUFS6NDUFV2PRDX3SDHBTRAK1UCP2UQCR10VPS9D1

Genes (36): NDUFA2, OGDH, NDUFS5, CPT1A, NDUFB11, LRRK2, ATP5MC2, COX15, UQCRC1, NDUFS3, UCP2, UQCRC2, ATP5PO, NDUFB10, SDHB, ATP5MG, VDAC3, CYCS, COX17, NDUFAF1, PINK1, PRDX3, FURIN, SDHD, SOD2, SDHC, UQCR10, CASP9, NDUFB5, ATP5F1A, ATPAF2, ATP5PB, BCL2, GPX7, NDUFA8, ACO1
Column: 12865_2017_229_MOESM9_ESM.xls-Sheet0-2000-2016_QIAGEN_All_rights_reserved
Caption: down-regulated (Additional file 8), while IPA identified 36 genes to be down-regulated (Additional file **9**)  Mitochondrial dysfunction - IL-10 immunodepleted vs low LPS plasma. (XLS 16 kb)

Genes (134): COX8A, CYCS, DMAC2L, CASP3, COX7C, NDUFA5, MAOA, COX11, GSR, UQCR11, APP, ATP5F1C, SDHC, TRAK1, NDUFA7, VDAC2, NDUFS3, PRDX3, NCSTN, OGDH, CAT, CASP9, COX4I1, SDHD, NDUFS1, NDUFAF1, ATP5MC1, COX6C, UQCR10, MAPK12, PSENEN, ATP5PO, NDUFV1, XDH, ATP5PF, ATP5F1D, GPD2, COX7A2L, VDAC3, ACO1, UQCRH, NDUFB7, NDUFA1, NDUFA6, MT-CO2, ATP5MG, NDUFA13, SDHA, COX6A2, NDUFAB1, ATP5PB, ATP5F1A, ACO2, NDUFB11, COX6A1, NDUFA12, NDUFS5, ATP5F1B, SDHB, PSEN1, UQCRQ, NDUFB10, COX17, BACE1, PRDX5, COX15, NDUFA3, COX7B, CPT1A, VPS9D1, ATP5PD, TXNRD2, MAPK8, ATPAF2, NDUFS8, NDUFB1, GLRX2, COX5B, ATPAF1, PARK7, APH1A, UCP2, NDUFA8, SURF1, CYB5A, FURIN, PDHA1, ATP5F1E, SOD2, BCL2, TXN2, HTRA2, AIFM1, ATP5MF, COX6B1, UQCRB, NDUFB2, NDUFV3, CASP8, MAP2K4, PSEN2, NDUFS2, APH1B, UQCRC2, NDUFA10, MAPK9, HSD17B10, NDUFS6, NDUFB9, NDUFA2, DHODH, FIS1, COX5A, NDUFB8, NDUFB4, UQCRFS1, PINK1, COXFA4, COX7A2, COX4I2, ATP5MC3, LRRK2, UQCRC1, NDUFA9, NDUFB5, ATP5MC2, NDUFV2, NDUFS7, RHOT2, GPX7, CYB5R3, VDAC1, CYC1, GPX4
Column: 12865_2017_229_MOESM11_ESM.xls-Sheet0-2000-2016_QIAGEN_All_rights_reserved
Caption: down-regulated (Additional file 10), and IPA identified 89 genes to be down-regulated (Additional file **11**)  Mitochondrial dysfunction - Nm vs ctr - FDR5. (XLS 46 kb)

Genes (172): PHYH, OAT, TIMM8B, RHOT1, ATP5PD, ATP6V0E1, DECR1, ATP6V1F, UQCRH, TOMM70, IDH3B, VDAC3, PDHA1, FDX1, ATP6V1G1, TOMM22, NDUFA5, NDUFA7, AIFM1, ATP5PB, MTRF1, TCIRG1, HSPA9, POR, ACAT1, MRPS30, SLC25A3, NDUFB5, SUPV3L1, GOT2, COX7A2, GPI, COX6B1, ATP5PO, MTRR, COX6A1, ATP5PF, CYB5A, VDAC1, ATP5MC2, PHB2, ATP6V1C1, OXA1L, MRPL34, ATP6V0B, AFG3L2, COX7C, NDUFB1, DLAT, CYCS, ALAS1, PMPCA, NDUFS1, DLD, NDUFA6, PDK4, POLR2F, LDHA, SDHD, NDUFS3, COX7B, MRPL11, SUCLA2, MDH1, NDUFC1, ATP5MC1, GLUD1, IDH1, BAX, NDUFB7, NDUFV2, COX5A, ATP5F1B, SDHB, COX6C, ABCB7, FH, SDHC, PRDX3, COX7A2L, ATP5MG, MRPL35, LRPPRC, NDUFB2, ATP5F1D, UQCRFS1, ACAA1, IDH2, MDH2, NDUFAB1, PDP1, CS, PDHX, MGST3, ACADM, ATP6V0C, UQCRC1, COXFA4, ATP5MC3, COX4I1, SLC25A12, NDUFA8, COX8A, MRPS11, RETSAT, ECHS1, SUCLG1, NDUFS7, DLST, NDUFA3, CYB5R3, NDUFA9, OGDH, CASP7, MRPS15, ACAA2, ATP6V1H, HADHB, ATP6V1D, SURF1, TIMM17A, ATP6AP1, COX15, ETFDH, NDUFC2, IDH3G, UQCRC2, ISCA1, LDHB, NDUFV1, ISCU, MPC1, SLC25A11, IMMT, ATP5F1A, GRPEL1, ETFB, SDHA, MFN2, CPT1A, CYC1, NDUFS6, NNT, SLC25A20, COX10, GPX4, ATP6V1E1, MRPS22, PDHB, COX5B, SLC25A5, ATP5F1E, OPA1, HCCS, NDUFB4, HSD17B10, VDAC2, ATP5F1C, NDUFS8, FXN, TIMM10, ETFA, ACADVL, HADHA, NDUFS2, BCKDHA, TIMM50, RHOT2, COX17, NDUFA2, ECH1, MRPL15
Column: 12865_2017_229_MOESM8_ESM.xls-HALLMARK_OXIDATIVE_PHOSPHORYLAT-PROBE
Caption: plasma vs low LPS plasma, GSEA identified 104 genes to be down-regulated (Additional file **8**)  GSEA core enrichment - Oxphos - IL-10 immunodepleted vs low LPS plasma. (XLS 61 kb)

Genes (166): COX6A1, CASP7, COX10, NDUFV2, VDAC1, CYC1, ETFB, ATP6V1G1, POLR2F, SUPV3L1, NDUFA2, NDUFA7, MFN2, ATP6V0C, HADHB, NDUFS3, ATP5PO, BAX, NDUFS1, FDX1, COX4I1, ATP5MC3, MRPL35, NDUFB1, DLAT, ATP6V0B, TOMM70, BCKDHA, NDUFA8, NDUFA6, COX6B1, ACAT1, TOMM22, DLST, MTRF1, OAT, GPX4, IDH2, PHB2, FH, MPC1, CYCS, NDUFS8, TCIRG1, SLC25A11, RHOT1, LDHB, ATP5F1D, COXFA4, ACADM, ATP5F1A, TIMM8B, ETFA, MRPL34, NDUFB5, ATP5F1C, PMPCA, ATP5F1E, ACAA2, SLC25A5, ATP6V1E1, ECHS1, NDUFC1, DLD, COX5A, SURF1, NDUFA3, RHOT2, GRPEL1, PHYH, ATP6V1C1, VDAC2, UQCRH, ATP6V0E1, DECR1, CPT1A, COX15, ATP5MC1, AFG3L2, MRPS15, PDHB, MRPL15, SDHB, FXN, IDH1, ALAS1, PDHX, SUCLG1, CYB5A, LDHA, PRDX3, OPA1, VDAC3, ATP6V1D, ECH1, IDH3B, POR, CYB5R3, LRPPRC, COX17, PDHA1, SLC25A20, ETFDH, SLC25A3, MDH1, NDUFS7, NDUFAB1, TIMM17A, SUCLA2, IDH3G, SLC25A12, COX5B, ATP5MC2, GOT2, MTRR, ATP5F1B, COX7B, NDUFB7, COX7A2L, ACAA1, COX7C, NDUFB4, HADHA, MRPS11, MRPL11, SDHD, MRPS22, GLUD1, NDUFA9, OXA1L, COX8A, NDUFV1, ATP6V1F, NDUFA5, ATP6AP1, TIMM10, ACADVL, NNT, PDK4, ATP6V1H, NDUFB2, IMMT, COX6C, GPI, ATP5MG, NDUFS2, RETSAT, UQCRFS1, MGST3, ATP5PF, TIMM50, ATP5PB, NDUFS6, NDUFC2, SDHA, ABCB7, COX7A2, OGDH, ATP5PD, UQCRC1, HCCS, MRPS30, SDHC, UQCRC2, MDH2, CS
Column: 12865_2017_229_MOESM8_ESM.xls-HALLMARK_OXIDATIVE_PHOSPHORYLAT-GENE_SYMBOL
Caption: plasma vs low LPS plasma, GSEA identified 104 genes to be down-regulated (Additional file **8**)  GSEA core enrichment - Oxphos - IL-10 immunodepleted vs low LPS plasma. (XLS 61 kb)

Genes (174): PDP1, PDHA1, ALAS1, COX7B, NDUFB7, ETFB, ATP5F1D, TIMM17A, VDAC3, ATP6V0E1, MRPL34, VDAC1, SLC25A4, MGST3, NDUFA2, ACAA2, RHOT1, GOT2, SLC25A3, ISCU, GPI, MTRR, MRPS15, NDUFB1, IDH3G, ECHS1, PDHX, RETSAT, MRPL11, HADHB, TIMM50, MRPL15, GRPEL1, BAX, NDUFC1, PHYH, NDUFAB1, MRPS22, CPT1A, VDAC2, ISCA1, IMMT, COX15, BCKDHA, ACAT1, DLAT, NDUFS8, ATP6AP1, NDUFS6, CYCS, TIMM10, OGDH, IDH2, ACAA1, GLUD1, ATP6V1D, DECR1, MFN2, MRPS11, UQCRFS1, ATP5MC1, NNT, ATP6V1G1, SUPV3L1, ATP5PB, COXFA4, ATP5F1E, COX6B1, TOMM22, NDUFV2, NDUFC2, NDUFA3, ATP6V1H, PDHB, COX8A, ATP5MC2, UQCRC1, COX7A2, AIFM1, ATP5F1A, COX7C, HSPA9, ATP5PD, ATP5PF, CS, ATP6V1C1, CYC1, ECH1, NDUFB2, ACADVL, ATP5F1C, LRPPRC, OXA1L, MDH1, SLC25A5, TCIRG1, MDH2, SUCLG1, HCCS, AFG3L2, RHOT2, COX10, ATP6V1F, PHB2, COX17, PMPCA, PRDX3, ETFDH, UQCRB, COX6A1, POR, HADHA, ATP5MC3, SLC25A20, HSD17B10, ATP5PO, MRPL35, SDHC, PDK4, NDUFA7, SLC25A11, MPC1, ATP6V1E1, DLST, SLC25A12, GPX4, POLR2F, TOMM70, OPA1, NDUFS7, ETFA, LDHB, COX5B, DLD, FXN, NDUFS2, SDHA, ATP5MG, ATP6V0C, ABCB7, MTRF1, COX7A2L, SURF1, NDUFA6, FDX1, NDUFB5, ATP5F1B, SUCLA2, NDUFS1, SDHD, CYB5A, OAT, FH, IDH3B, LDHA, NDUFA8, COX6C, COX5A, MRPS30, ATP6V0B, NDUFB4, TIMM8B, COX4I1, SDHB, NDUFV1, UQCRH, ACADM, NDUFA5, UQCRC2, CASP7, CYB5R3, IDH1, NDUFS3, NDUFA9
Column: 12865_2017_229_MOESM10_ESM.xls-HALLMARK_OXIDATIVE_PHOSPHORYLAT-PROBE
Caption: between meningococcal activation of monocytes, and down-regulation of these genes in more detail. In IL-**10**  GSEA core enrichment- Oxphos - Ctr vs Nm. (XLS 62 kb)

Genes (168): VDAC1, NDUFS6, MRPL11, ATP6V1E1, ATP6V1D, ACAA2, HADHA, PDHX, COX15, HCCS, NDUFV1, TCIRG1, GLUD1, OXA1L, GOT2, CYB5R3, IDH1, NDUFS7, MRPS30, POLR2F, ATP5F1E, BCKDHA, GPX4, NDUFA9, NDUFB2, MDH1, NDUFA2, PRDX3, UQCRC1, RHOT2, COX17, SLC25A5, HADHB, CPT1A, SLC25A11, CYCS, VDAC3, GPI, NDUFV2, TIMM50, MDH2, MTRR, NDUFS2, PDHA1, COX7A2, ATP5MC3, COXFA4, DECR1, NDUFA8, DLST, ATP6V0E1, MRPL35, ETFDH, NDUFA3, NDUFA7, ECH1, DLAT, SDHA, IMMT, ATP5MC1, UQCRFS1, ATP6V0B, UQCRB, NNT, NDUFC2, SLC25A12, NDUFS8, NDUFA5, NDUFS3, COX6A1, SUCLA2, COX8A, SUPV3L1, ATP6AP1, PHYH, ACADM, MRPS22, NDUFS1, COX10, MPC1, SUCLG1, SLC25A20, TOMM70, LRPPRC, ACADVL, SDHB, RHOT1, IDH3B, ATP6V1G1, BAX, SDHD, COX5A, ATP5F1C, NDUFC1, ATP5MG, COX5B, MFN2, OPA1, TOMM22, SLC25A3, ETFB, ATP6V1F, RETSAT, TIMM10, NDUFB7, IDH3G, ATP6V1C1, ATP5MC2, FXN, TIMM8B, ATP5PF, SURF1, UQCRH, ACAA1, COX4I1, SDHC, VDAC2, CASP7, DLD, ETFA, PHB2, COX7B, MRPL34, ATP5F1A, IDH2, NDUFB4, MRPL15, MGST3, FH, ACAT1, CYB5A, ABCB7, FDX1, LDHA, NDUFA6, COX6B1, PMPCA, ATP6V0C, ATP5F1D, LDHB, ATP6V1H, PDHB, SLC25A4, CS, ATP5F1B, AFG3L2, POR, MTRF1, TIMM17A, OAT, NDUFB5, NDUFB1, UQCRC2, COX7C, ATP5PD, COX7A2L, ECHS1, ATP5PO, OGDH, ALAS1, CYC1, ATP5PB, NDUFAB1, MRPS15, MRPS11, PDK4, GRPEL1, COX6C
Column: 12865_2017_229_MOESM10_ESM.xls-HALLMARK_OXIDATIVE_PHOSPHORYLAT-GENE_SYMBOL
Caption: between meningococcal activation of monocytes, and down-regulation of these genes in more detail. In IL-**10**  GSEA core enrichment- Oxphos - Ctr vs Nm. (XLS 62 kb)

Paper: PMC5659018
